Paper: PMC10290086 (part 3 of 3)
Gene lists read by software from the paper's tables and supplementary files (Rummagene). Names were converted to human gene symbols, whatever the organism studied; row order is not kept.

Column: 42003_2023_5043_MOESM5_ESM.xlsx-FigS2E-Row_names
Caption: number #GSE150799. All other data are included in the Source Data file (Supplementary Data **8**)  Supplementary Data 8
Genes (459): KALRN, TXNIP, APLN, ESPL1, XRCC2, PKN3, TICRR, SPNS2, OVOL1, LBH, DENND2C, YPEL2, RNASEH2A, OAS3, ARHGAP11B, ORC6, MCM5, MYBL2, KLK13, NCAPD2, ASPM, GABARAP, PRUNE2, BEAN1, GPR63, MTFR2, HBP1, C11orf96, MUC20, KIF22, GPR157, MMS22L, ZSWIM4, MAF, CDCA8, KCTD12, LY6G6C, WDR76, UPK3BL1, TMPRSS11E, HNRNPA2B1, XRCC3, ZNF367, CDC45, FEN1, PSIP1, LRP8, KIF2C, EPHB3, ARHGAP11A, ATAD5, KNL1, BRIP1, S100A8, CDCA5, DUSP10, CALML5, CCNA2, GNG11, SPC24, SPC25, CPEB3, BARD1, AKAP7, SPRR1B, SLIT2, FOXM1, ATP6V0E2, SPDL1, LYPD3, TRIP13, VGLL3, LMO7, RFC5, CLDN1, CIT, DNMT1, MYCBPAP, ORC1, CTNNAL1, DHDH, HJURP, SEMA3D, SIPA1L2, BUB1, MYH14, SPRR2G, EDARADD, TMEM86A, EEF1A2, RNF222, CENPO, RAET1L, AURKB, MTBP, PIM1, PDE1C, TMEM45B, MCM10, KLK7, ZNF492, KNTC1, NDUFC2-KCTD14, HSPB8, IQGAP3, PRSS22, RRM2, PCDH1, CENPF, CNTNAP3, PM20D2, CEP55, TTF2, NEIL3, NCCRP1, PLA2G4E, UHRF1, ATXN1, CPEB2, SYT8, KIF14, ZFYVE1, MAFB, SBSN, ITGA1, COL12A1, ZNF844, GLDC, CLSPN, NSD2, PBK, GRHL3, ATG9B, POLQ, KIF24, HSP90B1, EPHX3, FBXO5, HASPIN, GAREM1, C21orf58, CDCA7, ELF3, PRSS27, NATD1, FGFBP1, CCNB1, STIL, POLD3, FANCA, SMC4, ESCO2, GSDMD, PSMC3IP, ZNF750, NCAPG2, DPP4, POLA1, RENBP, ULK1, MARCO, S100A7, H2AC6, CCDC18, MAP3K8, FAM111B, ADGRF4, SORL1, PLD1, FAM167A, PRC1, MASTL, FLVCR2, TOM1, TNNT2, DBF4B, KIF20A, JUP, KDM7A, TMPO, KRT80, MCM7, IL6R, RACGAP1, MELK, POC1A, SFXN2, SLC2A12, LIPK, LYNX1, MCM6, TK1, BUB1B, ARHGAP33, NUDT1, OCLN, MCM2, PHF19, MAB21L4, CASTOR1, RAET1G, DLL1, GDPD3, RUMY2, RBL1, GINS2, BTG1, ATAD2, CHEK1, ABTB2, CDC6, LYPD6, POLE2, OASL, GEN1, DOCK3, DPYSL3, NDRG1, BRCA1, KRTDAP, GAB2, DHFR, SLFN11, EOMES, AURKA, SORT1, KLF9, PBXIP1, DSCC1, NFIL3, APOBEC3G, SNX10, C6orf15, CDC7, PSTPIP1, PRR15L, TRIM47, GRHL1, TONSL, KIF4A, CRLF1, ANKRD46, FANCD2, MCM8, TEDC1, PHLDB3, CENPA, PIF1, SPAG5, CDKN1A, NECTIN4, METRNL, TMPRSS13, PLEKHG1, VAT1, CPAP, CEP78, PARP1, VRK1, RUMY1, NRGN, ATOSA, CDCA7L, RAD54L, PI3, CENPM, RFC3, TP53INP2, BLM, FANCB, CCDC152, ASF1B, SKA3, HROB, SULT2B1, AASS, UBE2C, ABLIM2, NDRG4, TROAP, PDIA4, MYO5B, NCAPH, H2BC12, SPRR1A, HDAC5, PHLDA3, PCDHGB7, SHMT1, GINS1, CLDN11, UBR7, NUSAP1, CCNB2, GSDMC, ZNF432, CDSN, ITPKC, SLC7A5, UBE2S, CHTF18, SHCBP1, C15orf62, DUSP9, CST6, COL9A2, GABARAPL1, PCK2, FANCG, BBC3, CDCA2, ZWINT, ZNF44, CDKN1B, ARHGEF4, TEDC2, SUV39H1, PLK1, CHRNA5, MAP3K10, MNS1, THBS1, LPXN, KRT16, KIF11, TIMELESS, SGO1, ABCA12, CENPH, AXL, ZGRF1, UBE2T, TOP2A, AZGP1, A2ML1, GNPTG, MCM3, SLFN13, GBA1, C5orf34, DNA2, ELAVL2, ANO1, C4orf46, TACC3, CHAF1A, ADAMTS6, H2AX, TUBA1B, PLAUR, SPRR2E, AUNIP, SLC8A1, CD274, DLGAP5, LMNB1, CDC20, CENPI, RECQL4, CACFD1, RNASE7, H2BC5, LRIG1, BRCA2, PKMYT1, HAUS8, FANCI, NDC80, PRR11, NASP, RFC2, NCAPG, HMGCS1, KIF18B, SMIM5, C18orf54, E2F8, ASTN2, FAR2, CIP2A, DEPDC1, ENDOU, ADCY1, CKAP2L, FBXO32, ZNF695, KCNQ5, CDCA3, TGM1, ZBTB7C, CDT1, BMP6, DPYD, TMPRSS11F, CPE, SLC44A5, CTSA, EME1, KIF23, GINS4, MIS18A, KRT23, VEGFC, SLC16A9, SOWAHB, SACK1D, RNF223, IFI44L, IVL, DTL, SLC12A6, RRAD, DSC2, KDM3A, RRM1, CRYAB, RHCG, PGLYRP4, TRAIP, SKA1, GTSE1, B3GALNT1, TMEM200A, EXO1, MKI67, BIRC5, NAALADL2, MAP1LC3A, IGFL2, CREBRF, TPX2, RUMY3, DDX11, NCAPD3, LURAP1L, SLF1, CLDN4, LIG1, TFPI2, ARHGAP30, PSRC1, FAM43A, LYST, KIF15, MXD4, TMC4, KIFC1, DERL3, NFATC2, SERPINA3, ANLN, SLC43A3, TCF19, DDIAS, CCBE1, PSMB9, NOTCH3, ERCC6L, TINCR

Column: 42003_2023_5043_MOESM5_ESM.xlsx-FigS4C-CLDN1
Caption: number #GSE150799. All other data are included in the Source Data file (Supplementary Data **8**)  Supplementary Data 8
Genes (235): DIAPH3, CDKN3, MKI67, PCLAF, RAD54L, DSC2, TOP2A, DPP4, FANCD2, KIF20A, FAM111B, S100A7, CLDN4, ARHGAP11A, RBL1, CDCA3, CEP55, SPRR1B, PRC1, VGLL3, FBXO5, BARD1, SMC2, TMEM86A, MNS1, DNA2, SPRR1A, LMO7, CDCA8, MELK, CKAP2L, KIF18B, NCAPH, LYPD3, NASP, TK1, EXO1, PSRC1, MAD2L1, CCDC34, SULT2B1, MCM2, ESCO2, MYBL2, SBSN, CENPF, KIF15, CENPM, CHTF18, TMPRSS11E, BIRC5, ATXN1, PI3, MCM8, HJURP, CDC20, CCNB1, HMMR, CHEK1, CALML5, TTK, TRAIP, KIF14, KIF11, SPC25, BTG1, RRAD, PLK4, DPYD, FAM43A, RAD51AP1, UHRF1, KIFC1, MND1, TCF19, CCDC18, RRM1, NCAPG, FOXM1, SCARA3, DHFR, PRIM1, ANLN, RUMY1, CENPH, MCM7, KIF4A, PRPS2, DDX11, CCNB2, CDT1, RNASE7, ERCC6L, TRIP13, RFC5, TP53INP2, LPXN, CPE, NSD2, CDC7, PIF1, GRHL3, DUT, KIF18A, TXNIP, CDC25C, MCM3, DEPDC1B, SHMT1, PSIP1, BRCA1, GINS1, CENPN, ECT2, C5orf34, ITGB3BP, BRCA2, MAF, RNASEH2A, POLQ, BRIP1, FBXO32, LBH, ELAVL2, SFXN2, H2BC12, SLC8A1, LMNB1, IVL, A2ML1, DLL1, IGFL2, KRT23, TROAP, ATAD2, RFC3, DEPDC1, PBK, MYO5B, KLK7, KIF23, FEN1, GINS4, RPA3, GTSE1, CPAP, ZWINT, NDC80, SLC43A3, CENPI, KRTDAP, CENPA, MASTL, OIP5, PSMC3IP, KIF22, KNTC1, PBXIP1, SLC16A9, GINS2, DNMT1, CST6, ZNF367, VAT1, CHRNA5, TMPO, BLM, IQGAP3, KIF2C, CCNA2, YPEL2, ASF1B, RRM2, CDCA7, KNL1, RFC2, S100A8, BUB1, GPRC5A, SMC4, MCM6, POLE2, PTPRM, AURKB, VRK1, RHCG, MCM5, CDCA5, LY75, NUF2, WDR76, BUB1B, ZFYVE1, DSCC1, NDRG4, H2BC5, STIL, DTL, KRT16, ABCA12, PIMREG, SHCBP1, NCAPG2, SPAG5, NEK2, UBE2T, SPC24, SGO2, CCDC138, CIP2A, SPRR2G, DUSP10, POLR3G, PLK1, GABARAPL1, CDC6, UBE2C, TPX2, E2F8, CENPE, MXD4, AURKA, CENPK, NUSAP1, NEIL3, SACK1D, FANCI, MCM10, H2AC6, LRP8, CDCA2, PLEKHG1, C1orf74, SLC2A12, ASPM

Column: 42003_2023_5043_MOESM5_ESM.xlsx-FigS4D-Row_names
Caption: number #GSE150799. All other data are included in the Source Data file (Supplementary Data **8**)  Supplementary Data 8
Genes (236): CDT1, LY75, NCAPG, FBXO32, ECT2, LYPD3, FEN1, SLC2A12, KLK7, MNS1, BUB1B, ZFYVE1, KIF18B, PSRC1, RHCG, FBXO5, DPP4, ARHGAP11A, BIRC5, TMPO, GINS1, MCM3, TXNIP, KNL1, CCNB1, CENPF, STIL, PRC1, NASP, CPE, SPAG5, MAF, CENPK, RRM2, KRT23, NEIL3, BRCA1, RRM1, POLE2, SLC8A1, KIF23, DHFR, GINS4, BUB1, TCF19, RFC2, PTPRM, CDKN3, SBSN, DUSP10, FAM111B, CDCA7, SULT2B1, RAD51AP1, LPXN, SLC43A3, RPA3, CCNB2, CHRNA5, MCM6, PLEKHG1, HJURP, SHMT1, KIF20A, CCNA2, MCM5, KNTC1, ESCO2, LMNB1, NDC80, CDCA8, IVL, RNASE7, CDC7, KRTDAP, FANCI, CDCA5, KIF18A, TRIP13, GRHL3, GINS2, CPAP, MCM10, MCM7, CIP2A, CST6, LRP8, CKAP2L, BLM, H2AC6, DSCC1, SPC24, MND1, PLK1, WDR76, GABARAPL1, NUF2, CLDN1, ANLN, POLR3G, KIFC1, RAD54L, SMC2, SLC16A9, SPC25, ATAD2, ABCA12, TMPRSS11E, C1orf74, ZWINT, NDRG4, PBXIP1, DLL1, TRAIP, EXO1, SHCBP1, OIP5, ITGB3BP, NEK2, ASF1B, CHEK1, MYBL2, PRPS2, RRAD, CDCA3, FAM43A, CENPI, VGLL3, SCARA3, PRIM1, FOXM1, TROAP, BTG1, AURKB, SMC4, SACK1D, CENPA, HMMR, MKI67, TOP2A, DNMT1, RNASEH2A, E2F8, TMEM86A, RUMY1, UBE2C, UBE2T, RFC3, YPEL2, FANCD2, KIF14, GTSE1, LBH, H2BC12, POLQ, PIF1, AURKA, KIF2C, ZNF367, CALML5, CENPH, CENPM, MCM8, VRK1, CDC25C, PI3, NCAPH, ASPM, DNA2, VAT1, KIF11, BRIP1, PSMC3IP, KIF15, PIMREG, MELK, ELAVL2, NCAPG2, SFXN2, H2BC5, UHRF1, C5orf34, CCDC34, MAD2L1, DTL, TP53INP2, MASTL, MYO5B, CHTF18, TTK, SPRR1B, ERCC6L, MCM2, KRT16, IQGAP3, PLK4, S100A8, LMO7, CENPE, GPRC5A, MXD4, DPYD, CENPN, NUSAP1, CCDC18, CEP55, KIF4A, DSC2, SGO2, TK1, BRCA2, A2ML1, CDCA2, RBL1, DIAPH3, PCLAF, KIF22, RFC5, TPX2, SPRR1A, S100A7, CLDN4, PSIP1, ATXN1, SPRR2G, DEPDC1B, IGFL2, NSD2, DDX11, CDC20, DUT, CDC6, CCDC138, DEPDC1, PBK, BARD1
